Paper: PMC10663960 (part 3 of 4)
Source: Rummagene, which extracts columns of genes from supplementary tables. Genes are given as human symbols even where the study used another organism, and not in the table's order.

Column: mmc2.xlsx-A498_RCC4_down_3D_vs_2D-A498
Genes (1101): HSPD1, GPR85, MAP3K1, SCML2, HOXA7, OLFML2B, KCTD12, ZBED3, RNF34, H2AX, SMC2, CAP2, SP8, CDC123, RFC3, PCLAF, MRO, HELLS, DHODH, BORCS8, MCM5, RUVBL2, MVB12B, SLC16A9, DCBLD1, HIGD1A, CCDC34, TLCD4, CENPA, CEP162, MYCBP, TCOF1, ZNF746, CFHR1, CYRIB, BIRC5, NPAS3, FAM13C, HAUS1, CIAPIN1, OAS3, CENPS, ZNF469, TCHP, PCDHAC1, RNF26, RAD54B, XRCC2, AFG2A, STXBP4, NAV3, FBXO5, PLS3, TRMT9B, GEMIN5, PSMA3, AURKB, DDIAS, TUBB, RADX, ITGB3BP, MARS2, TEDC2, MARK1, HPRT1, MYPN, CENPI, COQ2, TRA2B, MCM4, LOXL1, TADA2A, MAP2K6, PLEKHA7, TNC, CAMK4, KLHL18, ENOX2, TRIM6, CENPK, EDN2, DCK, FKBP3, TEX9, GALNT1, ACOT7, CCDC150, MRTFA, SLC25A10, LRRC8D, ZNF486, NUP35, CDCA4, LIME1, SFMBT1, WWC1, RNF150, CHML, PARP1, ACKR3, NCAPD3, CENPH, CCNB2, ZNF789, HERC6, NOPCHAP1, ASTN2, HSPA8, JPH2, CALHM5, BRD8, TRMT2B, E2F2, DCLK2, PASK, CC2D2A, FECH, TSEN15, CEP41, FANCL, ZNF43, ECT2, MCTP1, TOP2A, CCDC137, NEXN, GLIPR2, HARS1, PRIM1, LMNB1, TLCD4-RWDD3, ALDH1A1, PSMD1, TNS3, TK1, MB21D2, USP13, CASP6, NOSTRIN, SMARCC1, NXPE3, AFP, PDSS1, GINS3, TLL2, PHF6, PIF1, EXOC6, PFAS, CEP135, LARS2, WWP2, MTHFD1, RBM14, SUV39H2, RBL1, TUBA4A, SLFN12, HOXA2, RFLNB, EEA1, HMGB2, CDK1, EXOSC8, SNRPE, C1orf116, PRC1, ASRGL1, ADORA1, CENPF, MAPRE1, LUC7L, IGFN1, CDC25A, PAWR, DDAH1, AP4S1, NEIL3, MEIS2, HSPA1B, MCM10, CRISPLD2, HMGB1, MAP2, POLR3K, MYO10, GMNN, SNAPC5, SLC43A2, POLQ, KIF20A, TBCD, SCN2A, SPA17, PDE5A, SOWAHD, PCGF6, HACD2, SYT16, CHAC2, PBLD, KPNA4, NDOR1, CENPP, SYCE2, PLK2, PSMD6, PALLD, TEAD4, ZNF195, PCNA, FEM1A, SPIN4, DYNC1I1, ATP5MC1, ZNF273, BRCA2, EZH2, ARHGAP29, RAD51C, SNRNP40, ARHGEF39, HASPIN, CNTNAP2, RBM45, DCTPP1, SERTAD4, ZNF519, TANGO6, TUBB4B, CBX2, TIMELESS, KCNH1, PRMT6, ABCA12, ITGB8, CDK15, XRCC3, MALT1, IFI44L, KITLG, SNRPF, FABP5, GPC2, MYLK, CYFIP2, DHX35, USB1, CTPS1, TTI1, SLC35G1, DCLK1, CDKN3, YEATS4, EXO1, CHAF1A, TUBB3, YTHDC2, SPAG5, DENR, ZNF618, CAT, GRHL1, HNRNPA3, ARHGAP42, MBLAC1, DNM1L, LRRC8B, AOX1, NEK10, GFOD1, TENT5B, UNG, JAKMIP3, NLRC5, MLH1, BRIP1, UBE2N, WDR4, SFPQ, TFAM, GPR19, CFAP221, TMPO, RTKN2, DMRT2, PARP11, PDE6B, ANP32E, KIAA0586, KIF14, KLLN, YY2, MAD2L1, DTL, PHACTR4, CCDC171, ABCF2, MKI67, NEFM, PDE3A, POLR1A, TNFAIP2, PLK4, CLSPN, SMC1A, ZNF608, FHL2, HAT1, GINS2, FJX1, SKIDA1, PRICKLE1, FBXO43, PARVA, SLC25A21, NEGR1, ZC3H4, FUS, NUP50, GTF2E1, NIPAL1, SKA1, NOL9, RRP1, GBP1, AMOTL2, ZNF132, PPIL1, RAD51, DEPDC1B, KLHL4, TARDBP, HOXC6, DHFR, SGO1, NAA15, NCBP1, PARD6G, ENAH, ZWINT, CHMP3, PSPC1, NFKB1, LFNG, SEPHS1, GEN1, MASTL, VMA12, STON2, MRPS9, HOXA11, GTSE1, TRPA1, FDXR, LOXL3, VPS50, CEP128, OTUD6B, BEND3, HSP90AA1, SLC26A2, HNRNPAB, RAN, DTWD2, XRCC5, RCC2, GSTM1, HNRNPA1, PBK, TPGS2, LUZP1, SCHIP1, NEDD4L, NCAPG, HSD17B10, MCM3, DPF1, KIF22, STRIP1, NEDD1, SUPT16H, SKP2, GINS4, TROAP, MXD3, PKMYT1, HMX1, LTV1, MPP2, RDM1, SF3B4, HAUS8, DPYSL4, CARD16, KIF18A, CHRNA5, FAXC, STK38, ESPL1, ENC1, SLC7A5, VAV3, LAS1L, THOP1, AGTPBP1, ID3, FLAD1, ANK2, ITGB6, PSMD14, ARHGEF26, MED27, DMC1, EYA4, PIK3AP1, CDC20, HEATR3, NDST1, FSTL1, DCDC2, HOXC8, EXOSC9, PEG10, WDR62, RNF115, RNASEH2A, POLA2, RBM17, TGFB2, SPDL1, LBR, KLHL42, UNKL, RCBTB1, ZNF107, PCDH7, KIF20B, ARL4D, AMN, PINX1, SLC35B4, CDC25C, CBX1, IDE, NXN, SLC35F3, TIMM10, SYT15B, CDAN1, AADAT, TSEN2, NME1, GSTCD, CEP15, CEP20, BAZ1A, KPNA3, C1QBP, GSTM4, C5orf34, MCM2, BRCA1, HSPA4, LYPD6, LRIG3, PIK3R4, SCLY, NOP16, ANAPC15, TAF15, LYAR, ANKRD33B, TTF2, SKA2, SSX2IP, PIMREG, PSMB2, IGSF23, HADH, CEP85L, STIL, PGCKA1, LRRC40, DOCK2, NKAIN4, PPARGC1B, MOK, CEMIP2, TDRD9, PLCE1, TMEM178B, ORC1, MSH2, MECOM, CEP78, CYGB, AMMECR1, DNAJC8, H2AZ1, NPY1R, PPP1R9A, FAIM, CTTNBP2, RHOBTB3, TRAIP, ME2, FASTKD1, NUDT1, ZNF326, SAXO6, ATP5MG, KIF18B, CACYBP, EPB41L2, RGS20, JPT1, LANCL2, CIT, POTEE, ASF1A, STS, HSPE1-MOB4, G2E3, NAA16, ZNF695, CCND3, NUFIP1, FTCDNL1, NCAPG2, CENPN, RRP1B, RTL3, TRIM22, POLR1G, KIFC1, DBF4, FBXO30, HMGB3, CENPE, UTP20, SCIN, RNGTT, EFCAB7, BACC1, DYNLT2B, HDX, GIN1, DIAPH3, ALDH1B1, DGCR8, GRIN2B, SLC25A30, FANCD2, SRSF1, ATR, ACTR3, NEMP1, PGBD5, SNAI1, RACGAP1, COL12A1, RTL9, CCNE2, HNRNPA2B1, PRR11, CNN2, MICAL2, RFWD3, ESCO2, NDUFAF8, TICRR, PDXP, HOXB5, DCPS, SFRP4, TACC3, MNS1, ATAD5, RRS1, PRIM2, AIMP2, FOXM1, NDUFA9, KIF11, BCL2L12, FAM111B, CDCA3, ID1, PSME3, YLPM1, EML5, FGFR2, CDC6, RBM25, SDC3, SPC24, PBRM1, CCNF, SLC8A1, NRGN, SACK1D, PCDH18, TBC1D31, OBI1, DSCC1, CCNA2, CDCA8, GINS1, C1QTNF2, LRP1B, PVR, RNFT2, LYPD1, VEPH1, MARCHF4, ALDH4A1, PSMD11, IL18R1, POLE2, SYT15, CCDC77, SOX11, NDC80, AUNIP, ARAP2, PLCB4, MAGEE1, ALYREF, YWHAH, BICC1, TLE4, TMEM106B, RMI2, LMO7, PSRC1, SYNM, STYK1, SYK, NAF1, GFRA1, SLC9A8, DLGAP5, S1PR3, MYO1B, GTF2H3, KRT80, MAL2, NUP153, AJUBA, PRKDC, PDRG1, LRRN4, UBE2T, EXOG, FLNA, ANAPC7, CDKN2C, SPART, TMEM97, AURKA, BUB1, SFXN5, LMNB2, CCT3, BAG2, FRMD5, CENPU, ACTN4, MCTS2, HMMR, RPP40, UBE2C, MCAM, MMP24, NCS1, MACROD2, HSPB1, HNRNPD, DNA2, RANBP1, CCT5, PAK1IP1, DBF4B, NRG1, CCDC138, POLR1E, B3GALNT2, TTL, FXN, SUV39H1, PPWD1, ANLN, BYSL, TRIM45, VPS45, POLR3G, LRRCC1, PA2G4, SAE1, TAF9B, CPA4, CNN3, SGO2, JAKMIP1, PODXL, PHACTR2, E2F8, HMGN2, PTTG1, NCAPH, NCAPD2, BMP2K, FOXP1, PSAT1, CENPM, MBNL3, CENPO, CDK14, MMS22L, SPC25, DPP3, C21orf58, TIGD2, SRSF2, GNPTAB, TMEM14B, NEURL1B, STX11, PDCL3, LACTB2, RCCD1, SRRT, METTL25, LEF1, SPTBN5, PRTFDC1, ATP9B, FUT8, PIK3R3, STAT4, GFM1, NUSAP1, CCAR1, INCENP, SP4, KLHDC4, CHAF1B, SRFBP1, CKS2, TMEM201, GPM6A, MITF, KIF2C, STIP1, KIF23, BOP1, MTFR2, PHLPP2, KIF15, CMKLR2, APOBEC3B, ZNF488, BARD1, TIGAR, CCM2L, BLM, SLC25A12, NUP107, VANGL1, POC5, SDSL, LZTS1, DUS3L, CDH6, INPP4B, ASPM, GADD45B, TOMM34, MTBP, CDK6, CHORDC1, TSLIG3B, ARHGAP28, FRMPD4, RBMS3, COMMD8, MATR3, ZSCAN31, DHRS11, NF2, MTERF3, HNRNPL, COQ3, RARRES2, NOC3L, TIPIN, SEMA7A, ALPK2, TGFBRAP1, NASP, CCDC18, LSM5, E2F1, CENPW, EIF2B3, PALS2, MCM7, TRAPPC14, CCDC85C, MIS18BP1, C2CD3, GOPC, ALG6, ZNF718, REXO5, CLN6, PHF19, DOCK10, C4orf46, PUM3, MAP7D2, SAMD12, HUNK, PGP, ASIC2, FANCI, ZWILCH, SETMAR, MND1, FHAD1, WDCP, EPHA7, LIMK2, OIP5, NUP188, ZRANB3, ADAT2, ATAD2, DEK, PNPT1, TPRKB, KIF26B, HSPA4L, ILF3, BDNF, ACTB, ARHGAP20, HNRNPM, KNL1, RAD9B, CHST9, TMEM179, NOL12, MYBL2, C9orf40, RPP30, CEP85, PANK1, RPIA, S1PR5, MPHOSPH6, ZNF367, HOMER1, SRGAP1, HOXA9, VRK1, UCP3, SLC25A13, CDCA7, GPATCH4, TSPAN2, ARHGAP11A, SVIP, FGF2, RRM1, SMAD6, PXMP2, ALKBH8, DNMT1, NCEH1, ZGRF1, CSTF2, SAMD15, PRPF31, MELK, ZNF786, STMN1, PIGU, PBX1, SKA3, IL7R, CKAP2L, SH3RF2, C18orf54, SHISA9, WDR76, EFTUD2, ENHO, EXOC3L4, ADAMTS16, CSRNP3, HSPA1A, OSBPL11, CEP55, TFRC, NEFL, SPAAR, TEFM, GLI2, RUNX1T1, FANCM, CENATAC, CROT, FEN1, SMIM10L1, EIF5, MEX3A, HNRNPK, TMEM139, GPRIN1, CCDC85A, KNSTRN, ELAVL2, URB2, FANCB, LRRC20, ECM2, UBE2G2, RRM2, CHCHD3, POLA1, IQGAP3, PDE7A, CCT2, HGH1, DHX9, LHX1, TTK, HSPE1, TPX2, CCNB1, GTF3C6, HOXC4, ARL9, PTPN13, NOP2, TOX, PNN, CNN1, ORC6, AFAP1L2, NRG4, ECHDC1, CMSS1, MPP4, ELAPOR1, ANKRD1, PUS7, ASF1B, TYMS, WDHD1, THSD1, DEPDC1, XKR7, C5orf46, AQP11, CGN, NUF2, TP53I3, SIX1, TMEM106C, ERCC2, AGPS, PSMA4, EIF4E, GDAP1, BUB1B, TUBB6, G3BP1, NLGN1, POC1A, SLC6A3, UTP11, AKAP7, RBMX, CDYL2, ORC5, MEMO1, DSEL, KIF24, CDCA5, HOXA10, GASK1B, TIMM8B, RHEX, SLC7A11, PARPBP, UHRF1, GRM1, TM4SF18, RUNDC3B, MID1, NUCLEOLIN, ADAMTS15, NMI, PARD3B, FUBP1, CDH4, NCF2, LIN9, KRT75, ERCC6L, RNF182, PDZK1, VTI1A, ZFX, EIPR1, ANP32A, NUP93, SMC4, FIRRM, CASP1, ZNF385B, COLGALT2, ANKRD2, KLRG1, TLL1, KIF4A, POLR3B, CCNA1, MYBL1, KRT8, BRI3BP, LAP3, WDR77, ZDHHC23, CKAP2, SRSF3, CDC7, AAGAB, UCK2, CCDC86, RMI1, FERRY3, MRTO4, MRM1, SNRPD1, GPR87, CASTOR2, NSD2, NACC2, FIGN, TMEM138, TUBA1B, MTCL2, PPME1, ILKAP, MCM6, NUP205, ARHGAP31, SLC3A2, CDIN1, SHCBP1, SLC4A8, CIP2A, CSE1L, SP140, BCL2, SAAL1, UBLCP1, KPNA2, RAD54L, PLCXD2, PRKAR2B, CD9, SETD9, COMMD4, RAD51AP1, UPK3B, POLE4, THAP10, EPM2A, MCM8, DERA, POP1, ANXA3, RAE1, S100A2, SNRPC, TMEM237, BMAL2, CFAP157, CDC45, NUP155, ARHGDIA, CRIM1, SLF1, GPD2, PLK1, FAM135A

Column: mmc2.xlsx-A498_RCC4_down_3D_vs_2D-A498_3
Genes (1099): VEPH1, NME1, TMEM237, TUBB6, TIGD2, CCDC77, CIT, CSRNP3, NDC80, SPIN4, CCT3, DYNLT2B, CDK15, ZBED3, NCAPH, DHFR, ELAPOR1, CENPI, GSTM4, MIS18BP1, GOPC, EIF2B3, HSPA4, SDSL, SKA2, SLC26A2, ORC6, DCLK1, STIL, RBM17, ESCO2, RBM45, AMOTL2, ITGB8, NOSTRIN, PLEKHA7, ZNF786, HACD2, BMAL2, EEA1, MICAL2, EXOSC9, MYBL1, CMSS1, CENPM, MEIS2, PARP11, WDCP, ERCC2, LHX1, SLC25A21, E2F2, MALT1, PAK1IP1, GRM1, NOP2, GEMIN5, CYGB, YTHDC2, AOX1, KLHL18, SLC35F3, TMEM139, COL12A1, LRRC20, POLQ, NAV3, KIF14, NUCLEOLIN, FUBP1, ARHGAP29, PGBD5, LMNB2, DCK, EXOC6, PVR, NEFM, RNF182, SP140, LOXL3, BYSL, SRFBP1, HADH, CGN, TRMT9B, GASK1B, ZNF326, RBM14, ALKBH8, MCTS2, ARL4D, LRP1B, SEMA7A, BICC1, MTCL2, ACKR3, ITGB3BP, PRPF31, TENT5B, POP1, FGFR2, LANCL2, ADAT2, RAN, ANP32E, FLNA, CEP41, RUNX1T1, ARHGAP42, CDCA7, PRTFDC1, DNM1L, DPP3, LYAR, STS, CEP85, GPATCH4, LIMK2, NLRC5, FABP5, GINS3, ZNF367, FKBP3, SAAL1, NCAPD3, MYCBP, BOP1, CENATAC, UNG, SKIDA1, PBLD, CCNB1, HMGB1, HOXA11, DGCR8, CROT, LUC7L, ACOT7, GTSE1, C1QTNF2, ECT2, MED27, CCDC171, PTTG1, XKR7, CRISPLD2, SRSF3, MPP4, DHX9, POLR3B, ANP32A, KIF23, GRIN2B, PUS7, AP4S1, CCNE2, H2AX, STMN1, ZNF789, ASRGL1, TUBB4B, LYPD1, NUP93, DERA, LAP3, PLS3, USB1, ASF1A, RRP1, DHODH, TDRD9, TMEM178B, EML5, GTF3C6, LIN9, CRIM1, HOXB5, MCAM, KIAA0586, PPARGC1B, MAP7D2, E2F1, TIMM8B, PSMA4, DNA2, MCM3, ENAH, MASTL, TFAM, SYCE2, PRKAR2B, PNN, GPRIN1, NUP50, PPWD1, OAS3, SMC4, MXD3, AAGAB, SPAG5, DSCC1, PDZK1, RACGAP1, EXOG, PNPT1, POLE4, SFMBT1, HNRNPA1, FDXR, EYA4, WWC1, MELK, MPHOSPH6, CCDC34, AFAP1L2, SLC35B4, NLGN1, NEFL, CCDC137, NUFIP1, ATP5MC1, PARD6G, PBX1, HOXA10, ANXA3, POLA2, SPTBN5, HERC6, PSMD6, CASTOR2, HDX, FANCD2, NXN, PIK3AP1, RAE1, BUB1, CARD16, KLHL4, RARRES2, SKA3, FANCM, CEP85L, TOP2A, HOXC8, CMKLR2, CCDC150, NASP, RTL9, NUP107, CDIN1, FRMD5, PCDH18, HEATR3, ME2, AURKB, KITLG, STK38, SMARCC1, ZSCAN31, TUBA1B, CALHM5, MCM10, EIPR1, SLC3A2, INCENP, RAD51AP1, RMI2, RRM2, ADAMTS15, UBE2N, ACTN4, EIF4E, MCM4, AFG2A, CCM2L, GFM1, ATP9B, PASK, ENC1, SCIN, DBF4B, FIRRM, ANKRD1, RRP1B, ZDHHC23, ATP5MG, RAD54B, NPAS3, MYPN, RPIA, COQ3, MITF, ATR, EPHA7, CEP55, MNS1, TOX, WDR76, CEP128, DDIAS, VPS45, RUNDC3B, KPNA2, VPS50, GLI2, ZNF519, CDAN1, CASP1, GIN1, DBF4, CDCA5, HSPA8, SF3B4, CNN1, NEMP1, TMEM201, CCNF, MAGEE1, CCT5, SPAAR, PHF6, SMIM10L1, DLGAP5, HPRT1, SCN2A, FEN1, CAMK4, AIMP2, MRTFA, PDSS1, PCDHAC1, SLC4A8, NOP16, ALG6, PSMD11, HNRNPK, NUSAP1, SLC8A1, COQ2, RBMS3, CKAP2, TGFBRAP1, SLFN12, SLC43A2, TLL1, PCNA, SGO1, RGS20, MND1, PGP, GEN1, KCNH1, S1PR3, PIMREG, CASP6, CEMIP2, HELLS, KNL1, HSPD1, PDE6B, TLCD4, PANK1, EIF5, MRM1, ORC1, LEF1, TBC1D31, ALDH1B1, BARD1, LRRC8D, PPP1R9A, PLCXD2, UPK3B, TMEM106C, ATAD5, CDC7, POC5, PDE7A, PINX1, RBL1, LZTS1, LUZP1, TPX2, RFC3, WDR77, CHMP3, ZNF107, TRA2B, ZNF746, KIFC1, IL7R, CTTNBP2, FLAD1, MCM5, GPR85, NKAIN4, ARHGAP31, WDR4, CCAR1, CENPE, EFCAB7, MRTO4, MAP2, BAG2, DMC1, GFOD1, GADD45B, TEAD4, NF2, YWHAH, LACTB2, SGO2, SLC16A9, SLF1, PPIL1, C4orf46, DDAH1, FOXP1, JAKMIP3, TRAIP, TIPIN, ZC3H4, YEATS4, ARHGEF26, CDC123, ANKRD2, HASPIN, LSM5, USP13, LRRN4, SKA1, MECOM, POLR3G, STX11, PRKDC, KIF22, ZWINT, LMO7, SPART, GFRA1, NDUFA9, SP4, NACC2, HOXA7, CDC45, DCDC2, DCPS, TRPA1, FXN, BAZ1A, NAA16, MYO10, BACC1, UBE2T, MMP24, DPYSL4, URB2, KIF4A, PDRG1, PGCKA1, ZWILCH, NUP35, GLIPR2, CDKN2C, KIF11, PDE3A, RHOBTB3, HOMER1, PUM3, MB21D2, EFTUD2, GTF2H3, ANK2, SYT16, MYO1B, HMMR, HARS1, DPF1, ID1, ARHGAP28, CENPN, ASTN2, ZNF718, NRG1, LRIG3, LBR, RNF34, MCM8, CCDC85C, RTKN2, FANCI, CCNB2, SRGAP1, PIF1, MARS2, SKP2, CHAC2, PEG10, RBMX, KLHDC4, FIGN, KIF26B, MKI67, CDK14, YLPM1, C5orf34, PSRC1, RAD51, PLCE1, HSPA4L, TTK, RDM1, TRAPPC14, SNRPF, POLR3K, CCDC18, EXOC3L4, RFWD3, SYNM, STXBP4, OSBPL11, S1PR5, PRC1, HOXA9, PSPC1, MBLAC1, BRI3BP, BRIP1, ESPL1, CEP78, ASIC2, TRIM6, CD9, NEDD1, COLGALT2, FUT8, DTWD2, GRHL1, DNAJC8, MYBL2, ZNF132, UCP3, EXOSC8, TRIM22, RMI1, AJUBA, PDXP, SLC25A30, LARS2, SUV39H1, PSMB2, CENPK, TP53I3, BRD8, NCAPG2, SMC2, MID1, PODXL, DOCK2, GINS2, NEURL1B, HAUS1, CDC6, CDC25A, CDK1, ILF3, PA2G4, FTCDNL1, SNAPC5, SETD9, C5orf46, BDNF, CKAP2L, DCBLD1, KIF2C, RFLNB, PAWR, STON2, APOBEC3B, EXO1, NRG4, SNRPD1, SACK1D, FBXO43, DEPDC1B, CLSPN, TRMT2B, GTF2E1, PTPN13, ZFX, RCCD1, TACC3, GPR87, SAE1, TK1, SVIP, HNRNPA2B1, MRO, CDYL2, CFAP221, TMEM106B, TEDC2, SPC25, BORCS8, TCHP, LIME1, LRRC8B, CCNA1, DOCK10, CHST9, TADA2A, FAIM, CHML, HAUS8, RNF150, TMEM179, RNFT2, SERTAD4, RPP30, JAKMIP1, PIK3R4, TM4SF18, C9orf40, MAP3K1, DHX35, ANLN, SPA17, SIX1, NUF2, OLFML2B, ENOX2, MEX3A, BCL2, EPB41L2, ARHGEF39, LYPD6, MAD2L1, CHCHD3, CCNA2, PALLD, TEFM, ZNF695, EZH2, HOXA2, MTFR2, FGF2, TUBB, TNC, LAS1L, KLLN, PARVA, CYFIP2, ABCF2, AURKA, BCL2L12, HSD17B10, PDCL3, CCND3, MLH1, AGPS, NOL9, DEPDC1, DIAPH3, DNMT1, OBI1, VRK1, SLC9A8, KPNA4, AUNIP, ADORA1, SRSF1, MEMO1, HUNK, GINS1, SLC7A11, SPC24, NEGR1, HSPA1A, JPH2, BUB1B, TNS3, TLL2, CAP2, FHL2, TAF9B, CENPP, BRCA2, ILKAP, NEXN, SPDL1, ECM2, MCM2, TAF15, CFAP157, HNRNPA3, SFXN5, METTL25, PLK1, ALDH1A1, KLRG1, OIP5, FANCL, MTBP, DENR, HMGN2, POLR1A, NMI, MAPRE1, CDH6, CDCA4, PCLAF, STAT4, ANAPC15, SUV39H2, PFAS, MARK1, C21orf58, CCDC138, NCS1, OTUD6B, TSLIG3B, UBE2G2, ZNF195, GALNT1, CDH4, THAP10, TARDBP, SHISA9, TMEM138, PSME3, KRT80, CBX2, POC1A, AMN, CAT, NOL12, NUDT1, TCOF1, PHLPP2, CIAPIN1, ARHGAP20, YY2, NCAPG, KLHL42, ZNF486, IGSF23, INPP4B, CDKN3, ATAD2, UBLCP1, PHACTR2, CHRNA5, FOXM1, DCTPP1, MAP2K6, NOPCHAP1, FAM13C, SMC1A, ARHGAP11A, PLCB4, CLN6, NUP153, DMRT2, PKMYT1, AKAP7, SLC6A3, SYT15, SOWAHD, FJX1, GPC2, REXO5, FANCB, NDUFAF8, NUP188, CC2D2A, ZNF488, SSX2IP, PSAT1, TFRC, HNRNPM, C1QBP, FRMPD4, PSMD14, MCTP1, SAXO6, ASPM, CHAF1A, CENPO, CTPS1, CFHR1, KCTD12, RUVBL2, FAM135A, SNRNP40, UTP20, CIP2A, BMP2K, HOXC6, CDK6, MCM7, KIF20A, WDR62, PIGU, CCDC86, NXPE3, CCT2, PBK, HNRNPL, NEDD4L, PRICKLE1, KPNA3, MRPS9, NEK10, AADAT, SLC7A5, H2AZ1, SCHIP1, NAA15, NCAPD2, CHORDC1, SP8, SH3RF2, FERRY3, JPT1, GINS4, ACTB, VAV3, FHAD1, ZNF608, CHAF1B, MAL2, SAMD15, MTERF3, SAMD12, HSPE1, SRSF2, POLR1E, ABCA12, NRGN, RCC2, PHF19, CACYBP, ZNF469, UHRF1, RNGTT, RPP40, STIP1, PBRM1, HAT1, ARL9, RNF115, PSMD1, UNKL, NSD2, ASF1B, UCK2, LRRC40, HMGB3, THOP1, MCM6, LOXL1, PLK2, SLC25A10, PHACTR4, RTL3, TSEN2, VTI1A, PRMT6, C1orf116, ANKRD33B, GPM6A, NAF1, NCF2, PARPBP, FECH, NFKB1, AGTPBP1, CENPW, CDCA8, PRR11, ENHO, SHCBP1, CENPF, MTHFD1, CENPH, FASTKD1, C2CD3, CEP162, NUP205, RANBP1, SLC35G1, HOXC4, KIF24, HIGD1A, SMAD6, KIF18B, KIF20B, RNASEH2A, ARHGDIA, WWP2, TPRKB, ADAMTS16, SUPT16H, TTL, TEX9, GBP1, DTL, PDE5A, TANGO6, ARHGAP11B, DEK, AMMECR1, CENPU, LTV1, STRIP1, ANAPC7, VMA12, PCDH7, HNRNPD, RHEX, TTF2, TLE4, CBX1, HMX1, AQP11, ZNF618, GPD2, IDE, POTEE, THSD1, RNF26, TOMM34, TYMS, HSPE1-MOB4, TIMM10, MACROD2, ITGB6, MSH2, NCEH1, NOC3L, CSE1L, CYRIB, NUP155, CENPS, SDC3, TTI1, FSTL1, E2F8, DSEL, CDC20, NDST1, MVB12B, ERCC6L, ACTR3, TSPAN2, VANGL1, G2E3, B3GALNT2, UTP11, HGH1, UBE2C, TMEM14B, WDHD1, DHRS11, KRT75, ZNF385B, CEP135, S100A2, MBNL3, ZNF273, ALYREF, DYNC1I1, SNRPE, DUS3L, TPGS2, HSPA1B, NEIL3, CCDC85A, COMMD8, ELAVL2, LRRCC1, IGFN1, TBCD, TIMELESS, KIF18A, PPME1, SETMAR, ARAP2, AFP, CEP20, CNN3, EDN2, PARP1, TSEN15, SLC25A13, TMPO, BEND3, GPR19, MMS22L, LFNG, SYK, HSP90AA1, TIGAR, FEM1A, BIRC5, BLM, EPM2A, PLK4, KRT8, DCLK2, ECHDC1, POLA1, KIF15, PSMA3, HNRNPAB, SRRT, G3BP1, NIPAL1, POLE2, ALPK2, PRIM2, CEP15, POLR1G, MPP2, RAD54L, CPA4, TUBB3, TROAP, SEPHS1, FAM111B, TICRR, CNN2, TRIM45, TMEM97, GMNN, ZNF43, HSPB1, RADX, RRS1, PCGF6, ORC5, PARD3B, XRCC3, RRM1, IQGAP3, CENPA, TGFB2, RBM25, PXMP2, XRCC5, SNAI1, TLCD4-RWDD3, ID3, CNTNAP2, FBXO30, LMNB1, GDAP1, NDOR1, SCML2, ZGRF1, ALDH4A1, RAD9B, SFRP4, SLC25A12, CSTF2, SNRPC, PIK3R3, KNSTRN, HMGB2, NPY1R, MOK, FAXC, STYK1, FUS, BRCA1, CKS2, SCLY, GSTCD, NCBP1, CDC25C, IFI44L, SOX11, IL18R1, GNPTAB, MYLK, ZRANB3, C18orf54, PRIM1, SFPQ, TNFAIP2, TUBA4A, RCBTB1, CDCA3, FBXO5, GSTM1, MATR3, RAD51C, XRCC2, COMMD4

Column: mmc2.xlsx-A498_RCC4_down_3D_vs_2D-RCC4
Genes (1474): IQGAP3, FADS2, TOMM40, MT1E, PLK4, TUBB2A, DDX21, XPO1, CKAP2, NOLC1, LACTB2, CLDN2, SLC48A1, ABHD5, TLN2, ASAP1, MROH6, SCRN1, PRPS1, SAMHD1, HACD2, DHCR7, DPP3, CGB8, IQGAP2, C2CD3, CSTF2, TLE1, WDHD1, PPP1R9A, ATP11A, PIGW, UPK1B, TIPIN, DONSON, SLC16A12, SMIM12, KIF24, DISP2, DHX34, TACC1, GSPT1, PBK, RPN2, AIF1L, ELP1, EFHB, CCN1, PTTG1, PSMD1, AJUBA, FAM222A, LIF, DTYMK, APOO, VXN, SNRPA1, PRTG, ST6GAL2, MTCL1, PTPN11, HSP90B1, RNASEH2B, BAG2, CDCA5, PHB1, DDIAS, SH3BP5L, TBC1D4, PSME4, E2F4, FGFR1, MTHFD2, NUP210, NPPB, HNRNPL, SMC4, NOM1, RALGPS1, RUMY4, TEX30, NSUN2, CDCA7, NOC3L, FAXC, PSME2, PEG10, UGT1A6, CYCS, NCAPG, SLC8A1, SIX2, PPIF, KPNA4, DNA2, KLHL18, NCAPD2, ACAT2, TUBB6, SYT16, SFXN5, TINAGL1, CENPE, TACC3, USB1, MFN2, VCP, ANAPC1, ILF3, COL15A1, BCAT1, RANBP1, ADAMTS6, PLGRKT, GPR45, DGCR8, RTN4R, CLN6, BANF1, AMPH, CENPU, FERMT1, SORT1, CENPW, TMEM178B, CDC7, ITGB2, CIAPIN1, KIF18A, AKAP5, PCCB, PIK3R3, SPC25, KCNQ5, TENM2, ERCC6L, ACTBL2, SNX19, BCL2L1, WDR4, NEFM, XPO5, NEMP1, CTNNA3, SYNC, PRR11, HEATR1, PUM3, ALDH3A1, GARS1, C3orf52, SFRP4, TONSL, ICMT, PSG2, SNRNP25, OTUD6B, TROAP, NUP98, CCNQ, CPA4, NPM3, UBE2D4, MAP3K7CL, TSEN15, UNC13B, BLTP2, FABP5, CYTH3, POLR1G, SH2D4A, CYB5A, SEPHS1, FBXL18, GSTP1, SLC25A19, TYMS, MAN2A2, SRM, EZR, TP53, CBLN2, TMEM14B, GINS2, GALNT1, NOP14, IL12A, ATP6V0E2, SLC26A2, TM4SF4, EBF3, UCHL3, EHD4, RGS7, ANAPC15, RAD54B, SLC2A2, FGF1, NDC80, UTP15, CXCL1, RNGTT, OGFOD1, SCML2, PDZD2, DEPDC1, EIF2B3, GLS, RPS6KL1, TENT4B, TUBB4B, HSPA9, MICA, RAD51AP1, CARS2, TMEM201, TOMM5, GLDC, PCYT2, DOP1B, HMGB1, RRP9, CNDP2, XRCC2, PGAM5, SNRPF, NUP107, CPAP, PSAT1, VKORC1L1, HUNK, TMEM177, GCLM, TGFBRAP1, KIF22, DLX1, RPS6KA4, FGFR4, DTL, RSU1, HNRNPA3, ZYG11A, CACNA1C, TNFAIP6, REEP4, SAPCD2, CDH1, TSLIG3B, CLTB, RBM3, KCTD15, FADS3, PKN3, CHST3, HKDC1, FGF22, SLC16A9, MLYCD, ABCD3, FLT3, TSC22D2, CASZ1, LRP8, PXDNL, GPX2, EIF5A, CSTF3, PSMG1, ZWINT, FRMD5, SDC2, KCNIP1, RPIA, CASQ1, FJX1, UGT1A7, IWS1, WRN, NCLN, HYLS1, PLCE1, ADAT1, DAAM1, GINS1, CLASP2, CGAS, ACSL3, WNT2B, GJB4, SLC35F3, PITX1, KBTBD8, UQCRFS1, OPA3, FKBP5, DOCK9, FKBP4, AP1M2, TGFBR1, USP5, POLR2L, DNAH5, SKA3, DHX33, LHFPL6, DHX29, NDUFA9, ZNF257, CLSPN, BRI3BP, URB1, AIFM1, CRISPLD2, SLC25A10, MTERF3, AFAP1L1, SLX4, SLC35F2, PSMD14, YWHAH, SRSF3, SHISA9, CENATAC, FLNA, NOTCH3, BYSL, TRIM37, PSG4, TMEM109, PNPLA3, PRKDC, DROSHA, PPIL1, ATP10A, SMTN, ANKRD2, GEMIN5, B4GALT6, AEN, GINS4, ADCK1, DCAF12L1, SUV39H2, CFL2, CDKN3, FLG, PLEKHJ1, PSG1, EBNA1BP2, CPSF2, KIF15, PIR, PROSER2, EXOG, VBP1, NEK2, PKP2, ADAM12, MYH14, SGO1, TRNT1, POLR1B, CEP85, LTV1, RCC1, ELOVL5, ADAMTS3, EIPR1, PTDSS1, ADM5, DNMT1, PLK1, PDE3A, ASIC2, SEH1L, CLCN5, AP4E1, METTL2B, MEST, PRAG1, GLP2R, ALDH1A1, NCS1, BEST3, ELL2, MAD2L1, MARCHF1, CDV3, STRIP2, PARPBP, PCSK7, UGCG, EIF4ENIF1, VPS53, C6orf132, NEURL1B, RIMS2, IL17RB, STON2, PPP4R1, PYCR1, HCFC1, TIMM23, YY2, MARVELD2, AIMP2, SPAG5, PAPSS2, SRRT, RNF43, NLN, MPHOSPH6, RIMKLA, WFS1, HNRNPAB, TMPPE, RRP1, BHMT2, RANGAP1, RUNDC3B, NUAK1, TRA2B, MYOF, COL4A1, JDP2, ESRP2, PRMT3, FLNB, STYK1, LRRC8D, OGFOD3, CENPF, PSEN2, DKK3, MYCBP, P2RY2, DACT1, SPNS3, FARP2, DARS2, KRT34, NOP16, SMC1A, BORA, GADD45B, DHCR24, GCDH, RRP12, MYBL1, OSBPL6, DHRS11, ATG4A, AURKA, PIP5K1A, DPF3, IGFBP2, DOLPP1, PSMA5, KCNMB1, CASP8AP2, BRCA2, PIK3CB, EWSR1, DOT1L, TERT, AOPEP, SPINDOC, LMNB1, NLRP2, LMO4, TWNK, BABAM2, PGP, MACC1, L1CAM, RNASEH2A, MIS18BP1, CDC25C, PLEKHA2, DTX2, UAP1, BUB1B, FOXK2, SMYD3, EEF2KMT, TTF2, SLC3A2, BDNF, TUBB, MASTL, BUB1, CDC123, CCN2, FUT9, RPL22L1, BCL2L12, ZDHHC23, IPO13, AARS1, SRSF10, ATAD2, HSPA4L, HSPA8, IDE, ARHGEF26, LAPTM4B, TOPBP1, SAC3D1, USP39, NUP205, LIG3, OGFRL1, CENPA, CNN1, BEGAIN, GPR37L1, HOGA1, CDC25A, HMGB3, PTGES2, BARD1, GINS3, EIF3J, ARMC6, ACE2, PSMC3, NUDT15, SLC25A13, RIOX2, CCAR1, ANKRD33B, GIPC1, SERTAD2, TEDC2, RUVBL1, POLR3B, CSE1L, ATAD5, E2F8, MTHFD1L, ESPL1, BOP1, NCEH1, SIX1, CCDC85C, PM20D2, ZDHHC7, ATAD3B, ULK4, TTL, ILDR2, FOCAD, PTBP1, TBL1X, CDCA3, ANKRD52, RTCB, NEIL3, TDRD9, ENPP1, CKAP4, CDK1, ASNS, SAMD4A, HNRNPA1L3, HSPD1, WDR77, CEP170B, NACC1, CKAP5, DUSP2, ASCC3, MISO1, FGFR2, LSM4, MTCL2, EXOSC8, R3HDM1, NCAPH, RUVBL2, UCHL1, PDE3B, STIP1, ANAPC7, SCFD2, HOXA2, TP53BP2, ITSN1, ITPR2, AKR1B10, MATN3, XRCC6, SMARCA4, GPR85, CCM2L, KIF11, GNL3, MELK, ATP5MC1, GEMIN4, TASOR2, PPIH, FUBP1, SLC45A4, HOMER1, CKAP2L, PFAS, CD177, PRICKLE1, PLCB4, CREB3L1, EPPK1, TMEM138, TK1, KL, BTG4, MCTS2, CRY1, POLD2, AP1B1, HTT, NRXN3, UHRF1, POLR3K, NFKB1, SVEP1, MEGF6, MTBP, AP5B1, CORO1C, KNL1, SUV39H1, ANKRD13A, MLPH, SLC7A1, HAUS8, MCM8, SLX9, DNAJC6, SDF2L1, HSP90AA1, PSMC4, RACGAP1, PPRC1, ELF3, DEK, NDST1, CMSS1, MAGOHB, IDH3A, CHORDC1, TEX15, ARHGAP19, CYBRD1, TUBA1B, TTC13, ROS1, MYH10, CENPO, CNOT9, GALNT14, ASF1B, ANXA7, MRTFA, DDX39A, TGFB3, ID1, AXIN2, NUCLEOLIN, CYFIP2, CCDC9B, CDR2, CCNB2, STX3, PINX1, ATAD3A, SLC25A33, NDUFS6, PNPT1, IRAK1, NDOR1, TRIM14, PARP1, KPNA3, MRTO4, MIIP, MARS1, CRIM1, CEP78, MYORG, PDCD11, NCAPD3, AUNIP, HMBS, SMKR1, ANXA3, MMP15, METAP1D, HNRNPA2B1, AMOTL2, KLHDC4, GOT2, FGFR3, NXN, KCNH1, PXMP2, ENDOG, NUF2, KPNA2, VWA8, NDC1, USP13, RFLNB, PCDH20, LIPC, MARCHF4, PPM1D, STAT1, GLRX2, PNN, LRRN4, IL7R, NME1, CENPM, NUSAP1, HHEX, TRMT61A, PSMD3, EPHA2, LSM7, CRLS1, EXOC6, SYNM, PSMD2, WDR43, ACTL6A, SLC5A6, RTL3, LARS2, NUP153, RNFT2, WTIP, PRC1, GAS6, PPARGC1B, MCM10, KCTD12, UMPS, MYO5C, NDUFAF5, AFG2A, ERCC2, TEAD3, NCBP1, VANGL1, IFRD2, MYL9, RAB32, GEN1, CHAC2, DDX10, FIRRM, STARD7, CPSF3, ABCF1, HSPA14, SERPINB7, FBXO43, MCM2, CCDC86, AXL, CHRNA5, BICC1, ARHGAP11A, SAE1, C1orf116, ALYREF, EMC8, AAGAB, ABCF2, POLD1, DCDC2, LDLRAD3, CAD, PDXK, MAP3K1, SLC1A4, SPDL1, NUP35, ECT2, KNSTRN, C5orf46, DOCK2, B4GALNT1, SLC35B4, GPT2, PITPNB, PKMYT1, LARP4, PVR, ARL17B, GFRA1, CCT7, FOXM1, TLL2, LSG1, ZNF488, SCHIP1, MND1, ADORA1, CIT, ALDH4A1, PCNX3, PGM2, COL12A1, OAS3, SLC4A8, PET117, BICDL1, ADI1, OXCT2, UBE2G2, SH2D5, LAS1L, DNAJC9, NHSL1, APBA1, GCSH, TLL1, LIN52, CYRIA, ATR, RNASEH1, STK32B, CENPL, KIF18B, NAA15, SHCBP1, LIMK2, DDX46, MRPL47, DNAJC10, ENC1, NEBL, MTOR, GLIPR2, ACTN4, FANCA, ADAMTSL1, KIF20A, NOP2, SEMA6A, MDC1, PKP4, PCNA, SLFN12, DCAF4, LRRFIP2, MRM1, DOK3, LMNB2, GCN1, LRRC59, JPT1, GMNN, STOX1, NOTCH1, FANCM, LETM1, PANK1, RUMY3, MUC5B, PRMT6, PEAR1, SMC2, ABCE1, NUP188, MTFR2, ZWILCH, BMAL2, EDN2, FAM53A, GRHL1, EIF4E, MCRS1, NOP56, IPPK, SLC7A6, SNRNP40, MAP7D3, FANCD2, DHX9, VARS1, COBL, MBD3, TMPO, ENAH, PDCL3, PSG9, CDC25B, MCTP1, SERTAD4, NPR3, XPO4, SEC11C, GRAMD1B, PFN2, VANGL2, EPB41L4B, TRAIP, MPP7, HNRNPM, TXNDC5, DSCC1, SYDE2, GK5, LCP1, PDXP, CPLX2, FSTL3, CHTF18, NUP93, MVB12B, CEP192, HASPIN, AOX1, PRUNE2, TELO2, ELAC2, B3GALNT2, C1QBP, GTPBP4, TOP2A, HMGN2, PNO1, NOP58, SMG5, GPD1L, PASK, SLCO4C1, UBE2S, LOC122539214, WDR3, PDF, GMDS, MCM6, KIRREL3, TUBG1, HJURP, PHF19, GTSE1, ABHD17C, ABCC4, TAGLN, GCNT2, LOC102723996, FGB, ADAMTS15, SH3RF2, PRPF19, CCNF, NUAK2, OIP5, TRPV4, SNRPG, CHST13, PREB, CDC20, SLC7A11, TLCD4, TANGO6, TCHP, UBP1, SLC38A12, WNK3, ATIC, PHLPP2, SRPRB, TRIP13, STX11, EPHA10, PIMREG, DOCK10, FANCB, PSG5, PUS1, RABEPK, PPME1, PSMB3, ACTR3C, HPGD, KRTAP2-3, MRPL19, H2AX, MTHFD1, HGH1, NARS1, EXO1, MPV17L2, CCNA2, STRBP, MAP3K9, DHODH, ZBTB18, SLC27A2, TIMM50, CEP55, ATP6V0A2, CCNJ, ASRGL1, FSTL1, KIF2A, URB2, RRP1B, MITF, DIAPH3, RBM25, PAK1IP1, MPP4, SNRPD1, TRAPPC10, TEX261, TJP1, MAL2, DPH2, SSR3, RTKN2, RRM2, TMEM184A, ABCB1, KIF26B, TIMM23B, MYC, DBF4B, RIC8B, PROSER1, TNFRSF21, UGGT1, MARS2, JPH1, INO80C, DUSP9, IFFO2, CDKL1, GNPTAB, DHX37, DUS2, IGFN1, UBE2F, PDE1C, MAPK6, BRIP1, BAAT, TOR3A, GART, PSMD11, PRPF8, SLIRP, SMS, NFATC3, CCBE1, CCNE1, EYA3, CKS1B, DBF4, KIFC1, YARS1, SELENON, CHAF1B, INHBE, NRL, KANK1, LZTS1, RIPOR1, POLA1, TSPAN2, SFXN2, WWC1, MRPL12, EXT1, SLC2A6, CXCL6, MCM3, ARSB, HMGCR, BRINP1, SLC17A1, CLPTM1L, COTL1, MPDU1, CSRP2, PSMB6, EIF5AL1, AGFG2, PHACTR2, POLA2, SLC17A3, SLC25A30, ANXA8L1, CDK6, INHBB, MCCC2, COA7, SP8, GATAD2A, FANCI, CCDC88C, ADRB2, LACTB, INCENP, DCTPP1, PRKAR1B, KIF23, CCT3, KSR2, NPLOC4, EIF4G1, LYPD6, PRKAG2, TFRC, C5orf34, PDSS1, ALDH1B1, MICAL3, DNAJC11, HELLS, NUDCD1, PLS1, HACD1, NCAPG2, FLRT2, MB21D2, FARSB, NOL12, EDN1, CCNYL1, WDR62, NAV3, TBC1D31, LRR1, RFWD3, DCAF1, EPM2A, SNRPA, ACOT7, ORC6, VCAN, CCT6A, E2F1, YKT6, E2F2, PRDM5, TRPM2, ACACA, TMEM171, PSRC1, TRIM6, ZNHIT6, AREL1, KRT33B, PIF1, IGSF23, ACTN1, KIF2C, ANKRD1, POLE, UBQLN4, PDE6A, KCTD4, ARMC7, BMP6, POLR1A, UBE2T, NGF, COQ2, SPTBN2, METTL1, RRP36, CBX2, DYSF, LAP3, POGLUT2, BCR, CDK15, AKAP19, EZH2, POLR3G, KCNIP3, STIL, AAK1, SLC25A15, PSME3, CAVIN1, MICALL1, CLUH, UTP20, TNFRSF19, F2RL1, ABLIM2, MALT1, SH3RF3, HPRT1, FHIP1A, PHACTR4, CENPI, CDC45, AHSA1, ATOH8, ATP5F1B, KIAA0513, CCDC80, GFM1, CCNB1, MRPL3, LRRC8B, ARHGAP23, ABCB8, DKC1, GFOD1, TRIO, PDIA4, DDAH1, IP6K3, DMD, WDR76, SASS6, DCBLD1, GNG12, OXCT1, MAB21L3, DCHS1, HYOU1, NIP7, BIRC5, BLM, AP3M1, ADAT2, KRT80, RBBP8, FAABTP, MRPL33, NIN, PSMA4, TMEM237, ACSM2A, SELENOI, PEA15, FLAD1, FTCDNL1, MACROH2A2, AURKB, BOLA3, THBS1, PLEKHA7, CIP2A, POLE2, PUS7, MATN2, WDR1, NEDD4, NF2, TESC, PDE11A, SKA1, ARSG, CNN2, POC1A, HMMR, BRIX1, KITLG, MICB, XXYLT1, RAD51, IGFBP4, RFC3, CFL1, PTTG1IP, CHUK, MMP24, GPRIN1, SPAG1, JADE1, MYBL2, XKR7, PSMA3, CHKA, CEACAM19, SEC23B, FBXO5, GTF2H2C, MCM9, MCM4, MTCH2, SPNS2, STIMATE, TBCD, ASPM, PSMB2, HSPB8, FTSJ3, L3HYPDH, DLGAP5, TICRR, WDR12, HEATR3, RECQL4, USP31, SLC16A6, TUFT1, RRS1, KIF14, HIGD1A, ANLN, GRWD1, ADAM9, BEND7, CNTN1, GALNT10, CENPN, TPX2, CENPK, MKI67, POP1, ALDH1A3, MON1A, RBM24, CTPS1, HNRNPA1, DPYSL5, XPOT, ESCO2, LYAR, PEMT, MICAL2, TSLIG3A, FGA, COQ3, ACTB, UCK2, ORC1, FGF2, TRMU, CHD7, NRG1, SRSF2, TAP2, CYP24A1, RUMY2, LIG1, UQCC2, CDC6, SACK1D, PARP2, NSD2, TIGAR, GPN1, KIF20B, PLCXD2, GALNT7, TCOF1, RAD54L, PDCD2L, UTP18, PDHA1, SLC7A5, MTUS1, SNRPB, PIGU, EFTUD2, ATRNL1, CAVIN2, SLC7A2, HSPE1, PPID, RBKS, DHFR, FASN, STAC, SLC37A1, GCH1, ALPK2, GDAP1, LMCD1, NOL11, HAVCR1, MYH9, HSPA4, ZNF689, DCUN1D5, RBM14, TUBA1C, KLHDC7A, TIMELESS, BMP2K, TARDBP, CHCHD10, SELPLG, RFX5, HBEGF, EARS2, CFAP157, ALCAM, UBE2C, NPY4R, FXN, KRT81, FH, CAP2, SCO1, LOXL1, WDR5, CCT5, CACYBP, ADAMTS9, PTPN13, SLC25A22, DEPDC1B, PRDM11, CCNE2, FRMD6, POLQ, SLC20A2, THOP1, CKS2, LARS1, THRB, DERA, ZW10, ADCY3, CRPPA, WWC2, HCN4, SRP19, HMGB2, SGO2, KIF4A, ELFN2, HSPH1, NOL6, NEXN, ACBD7, STARD13, RPP40, CDCA8, ANXA13, KYNU, MYBBP1A, RAN, TGFB2, AFG2B, POC5, FEN1, CHAF1A, UGT1A1, PLK2, NDUFAF4, HSPB1, RHEB, PAICS, RUSC2, SRSF1, EPHA4, XPO6, CNN3, GPATCH4, PDGFD, TARBP1, PSMD7, CD274, HNRNPR, JAM3, TTK, FAM111B, MYLK
